Source: Rummagene, which extracts columns of genes from supplementary tables. Genes are given as human symbols even where the study used another organism, and not in the table's order.

Genes (6): IKBKG, IRAK4, MYD88, G6PD, PUS7L, ACAA1
Column: pone.0123532.s001.xls-IRAK4_IKBKG_MYD88_results_summa-gene
Caption: (http://www.broadinstitute.org/software/syzygy [23]). The output file containing all variants is provided as supporting information in **S1 Dataset**  Dataset.(XLS)  Click here for additional data file

Paper: PMC4401548
